Paper: PMC4412401
Gene lists read by software from the paper's tables and supplementary files (Rummagene). Names were converted to human gene symbols, whatever the organism studied; row order is not kept.

Column: pone.0121790.s001.doc-0-Gene
Caption: System with hypoxanthinephophoribosyltransferase (HPRT) as reference house keeping gene. Primers used are given in **S1 Table**  Primers used for analysis of gene expression upon oral infection.(DOC)  Click here for additional data file
Genes (10): CCL2, CCR2, IL10, IL4, IL6, HPRT1, MAFB, NOS2, IDO1, IL18
